Source: Rummagene, which extracts columns of genes from supplementary tables. Genes are given as human symbols even where the study used another organism, and not in the table's order.

Genes (10): ADIPOR1 BNIP3L CD163L1 CD80 CD86 EREG FFAR4 HLA-DQB1 MPO MSR1
Column: 41467_2024_Article_46347.nxml-Table_1-GO_category

Paper: PMC10917762
